Paper: PMC8631570
Source: Rummagene, which extracts columns of genes from supplementary tables. Genes are given as human symbols even where the study used another organism, and not in the table's order.

Column: Data_Sheet_1.docx-3-Unnamed_0; Data_Sheet_1.docx-5-Strain_number; fmicb-12-741093.nxml--Strains
Caption: carbapenemase-encoding genes was conducted by multiplex polymerase chain reaction (PCR) (Poirel et al., 2011; **Supplementary Table 1**)  Click here for additional data file
Genes (18): BBS9 C12orf57 C2 C4A C5 C6 C7 C9 CD82 CKLF MIEN1 NUCLEOLIN POLR3E POLR3F POLR3G POLR3H SUPT20H TBL1XR1
